Paper: PMC8466768
Gene lists read by software from the paper's tables and supplementary files (Rummagene). Names were converted to human gene symbols, whatever the organism studied; row order is not kept.

Column: microorganisms-09-01851.nxml--Name
Caption: Volcanic soil samples were collected in August 2010 from 13 sites (**Table 2**)  Sampling sitesK1K2K3K4K5K6K7K8K9K10K11K12K13
Genes (7): KRT1 KRT10 KRT3 KRT4 KRT5 KRT7 KRT9
